Paper: PMC12177558
Gene lists read by software from the paper's tables and supplementary files (Rummagene). Names were converted to human gene symbols, whatever the organism studied; row order is not kept.

Column: Table2.xlsx-Sheet22-Table_22-Correlation_between_TEAD1_and_disulfidptosis_-related_genes_in_LIHC
Genes (24): NCKAP1 MYH10 NUBPL FLNA GYS1 INF2 LRPPRC TLN1 SLC3A2 ACTN4 MYL6 FLNB NDUFA11 ACTB MYH9 CAPZB OXSM IQGAP1 SLC7A11 NDUFS1 DSTN CD2AP RPN1 PDLIM1
